Paper: PMC11116834
Source: Rummagene, which extracts columns of genes from supplementary tables. Genes are given as human symbols even where the study used another organism, and not in the table's order.

Column: supplementary_materials_bbae246.docx-1-TF
Genes (27): EGR1 FOSL2 CTCFL FOXA1 NFYA TAL1 MYOD1 ELF1 NR4A1 IRF3 HIF1A EP300 SIRT6 HDAC2 SMC3 MYC ESR1 NFKB2 BRCA1 CTCF GATA1 E2F1 TRIM28 SIN3A HSF1 ETS1 YY1
